Gene lists read by software from the paper's tables and supplementary files (Rummagene). Names were converted to human gene symbols, whatever the organism studied; row order is not kept.

Genes (11): ANAPC16, CACNA2D3, CSNK1A1L, FGF18, IFNAR2, MCC, PRKCA, RPS6KA4, RPTOR, SIT1, TRAF2
Column: v1.xml-Table_1-Pathway

Genes (591): ABCB1, ABL1, ACTN1, ACTN4, ACVR1, ACVR1B, ACVR1C, ACVR2A, ADAM10, ADGRB1, AFDN, AIFM2, AKT1, AKT3, ANAPC1, ANAPC10, ANAPC16, ANAPC2, ANAPC4, ANAPC5, ANGPT1, ANGPT2, ANGPT4, APAF1, APC, APC2, APCDD1L, AREG, ARHGAP29, ARRB1, ATF2, ATF6B, ATM, ATP12A, ATP5F1B, ATP5F1C, ATP6V0A1, ATP6V0A4, ATP6V0D2, ATP6V0E1, ATP6V1A, ATP6V1B1, ATP6V1C1, ATP6V1C2, ATP6V1E1, ATP6V1F, ATP6V1H, ATR, AXIN1, AXIN2, BAD, BAIAP2, BCL2, BCL2L1, BCL2L11, BDNF, BID, BMP4, BMP6, BMP7, BMP8A, BMP8B, BMPR1A, BMPR1B, BMPR2, BRAF, BTRC, BUB1B, C8orf44-SGK3, CACNA1A, CACNA1B, CACNA1C, CACNA1D, CACNA1E, CACNA1G, CACNA1H, CACNA1I, CACNA1S, CACNA2D1, CACNA2D2, CACNA2D3, CACNA2D4, CACNB1, CACNB2, CACNB4, CACNG1, CACNG2, CACNG3, CACNG4, CACNG5, CACNG6, CACNG7, CACYBP, CAMK2A, CAMK2B, CAMK2D, CAMK2G, CASP8, CCDC88C, CCN4, CCNA1, CCNA2, CCNB1, CCNB2, CCND1, CCND3, CD19, CDC14A, CDC23, CDC25B, CDH1, CDH17, CDH5, CDK6, CDK7, CDKN1A, CDKN2A, CDKN2C, CHD8, CHEK1, CHEK2, CHRM2, CHUK, COL1A1, COL1A2, COL4A3, COL4A4, COL6A2, COL6A5, COL6A6, COL9A1, COL9A3, COP1, COX10, COX15, COX4I1, COX5A, COX6A1, COX6C, COX7B2, COXFA4, COXFA4L2, CREB1, CREB3L2, CREB5, CREBBP, CRK, CRKL, CSF1R, CSH1, CSNK1A1, CSNK1A1L, CSNK1E, CSNK2A1, CTBP2, CTNNA1, CTNNA2, CTNNA3, CTNNB1, CTNNBIP1, CTNND1, CTNND2, CUL1, CXCL1, DAAM1, DAAM2, DBF4B, DCN, DDB2, DDX11, DKK2, DUSP10, DUSP16, DUSP2, DUSP6, E2F2, E2F3, EFNA2, EFNA5, EGF, EGFR, EIF4EBP1, EP300, EPHA2, ERBB3, ERBB4, EREG, ESCO1, ESPL1, FAS, FBN1, FBXW11, FER, FGF1, FGF10, FGF18, FGF19, FGF22, FGF23, FGF8, FGF9, FGFR2, FGFR3, FGFR4, FLT1, FLT3, FMOD, FOSL1, FOXO3, FST, FYN, FZD10, FZD3, FZD4, FZD6, GAB1, GDF5, GHR, GNA12, GNB1, GNB2, GNB4, GNB5, GNG10, GNG12, GNG2, GNG4, GNG7, GNG8, GNGT1, GRB2, GREM2, GSK3B, GYS2, HDAC2, HFE, HRAS, HSP90AA1, IFNA8, IFNAR1, IFNAR2, IFNG, IGF1, IGF1R, IGF2, IGSF5, IKBKB, IL1B, IL1R1, IL1RAP, IL2RA, IL4R, IL6R, INHBC, INHBE, INSR, INVS, IRS1, ITGA1, ITGA11, ITGA2, ITGA4, ITGA6, ITGA7, ITGA8, ITGA9, ITGB1, ITGB3, ITGB4, ITGB5, ITGB6, ITGB8, JAK1, JAM3, JUP, KDR, KITLG, KNL1, KRAS, KRIT1, LAMA1, LAMA2, LAMA3, LAMA4, LAMA5, LAMB1, LAMB3, LAMB4, LAMC1, LAMC2, LAMC3, LEF1, LEFTY1, LGR4, LGR5, LGR6, LHPP, LMO7, LPAR1, LPAR6, LRP5, LRP6, LRRC32, LTBP1, LYN, MAD1L1, MAD2L1, MAGI1, MAGI2, MAP2K1, MAP2K4, MAP2K6, MAP3K1, MAP3K11, MAP3K13, MAP3K14, MAP3K20, MAP3K21, MAP3K3, MAP3K4, MAP3K5, MAP3K7, MAP4K1, MAP4K2, MAP4K3, MAPK1, MAPK10, MAPK8, MAPK8IP3, MAPK9, MAPKAPK2, MAPKAPK3, MAPKAPK5, MAPT, MAX, MCC, MCM3, MCM4, MCM5, MDM4, MECOM, MEF2C, MET, MICOS10-NBL1, MKNK1, MLH1, MRAS, MSH2, MTOR, MUC2, MYL10, MYL12A, MYL12B, MYL7, NBN, NCOR1, NDUFA12, NDUFA13, NDUFA5, NDUFB4, NDUFB6, NDUFB8, NDUFC2-KCTD14, NDUFS3, NDUFS4, NECTIN1, NECTIN3, NEO1, NF1, NFATC1, NFATC2, NGF, NGFR, NIPBL, NKD1, NKD2, NOS3, NR4A1, NRROS, NRTN, NTF3, NTRK1, NTRK2, ORC4, ORC5, ORC6, OSMR, PAK2, PARD3, PDGFA, PDGFB, PDGFD, PDGFRA, PDS5A, PDS5B, PGF, PHLPP1, PHLPP2, PIK3AP1, PIK3CA, PIK3CB, PIK3CD, PIK3CG, PIK3R3, PITX2, PKN1, PKN3, PLA2G4A, PLA2G4B, PLA2G4D, PLA2G4E, PLA2G4F, PLCB1, PLCB3, PLCB4, PLCG2, PLK1, PMS2, POLK, PPA1, PPARD, PPM1B, PPM1D, PPP2CB, PPP2R2A, PPP2R2B, PPP2R2C, PPP2R2D, PPP2R3A, PPP2R5C, PPP2R5E, PPP3CA, PPP3CB, PPP3CC, PPP3R1, PPP5C, PRICKLE1, PRICKLE2, PRKAA2, PRKACA, PRKCA, PRKCB, PRKDC, PRLR, PSEN1, PTEN, PTK2, PTPN11, PTPN5, PTPN6, PTPN7, PTPRB, PTPRF, PTPRJ, PTPRM, PTPRR, PTPRZ1, RAC1, RAD21, RAD51C, RADIL, RAP1A, RAP1B, RAPGEF2, RARB, RASA2, RASGRF1, RASGRF2, RASGRP2, RASGRP3, RASIP1, RB1, RBL2, RELN, RET, RHEB, RNF43, ROR1, ROR2, RPRM, RPS6, RPS6KA1, RPS6KA2, RPS6KA4, RPS6KA5, RPTOR, RRAS, RRM2, RRM2B, RSPO1, RSPO2, RSPO3, RSPO4, RXRA, RXRG, SDHB, SDHC, SENP2, SESN1, SFRP1, SFRP2, SGK1, SHC2, SHC4, SHH, SIVA1, SKI, SKIL, SKP2, SMAD2, SMAD3, SMAD4, SMAD5, SMAD6, SMAD7, SMAD9, SMC1B, SMURF1, SMURF2, SORBS1, SOS1, SOS2, SP1, SPP1, SRC, STAG1, STEAP3, STK3, STK4, STMN1, SYK, TAOK1, TAOK3, TBL1XR1, TCF7, TCF7L1, TCF7L2, TCL1B, TEK, TF, TFDP2, TFR2, TGFA, TGFB1, TGFB2, TGFBR2, TGIF1, THBS2, THEM4, THSD4, TJP1, TLE2, TLE3, TLE4, TLE6, TLR2, TNC, TNFRSF10B, TNFRSF1A, TNR, TNXB, TP53, TP73, TRAF2, TRAF6, TSC1, TTK, UQCRC2, UQCRFS1, VANGL1, VANGL2, VCL, VEGFA, VEGFC, VTN, VWF, WAPL, WASF3, WASL, WIF1, WNT2, WNT5B, WNT7A, WNT9B, YES1, YWHAE, YWHAG, YWHAQ, ZFYVE9, ZMAT3, ZNRF3
Column: mmc2.xlsx-Sheet2-Unnamed_1

Genes (592): ABCB1, ABL1, ACTN1, ACTN4, ACVR1, ACVR1B, ACVR1C, ACVR2A, ADAM10, ADGRB1, AFDN, AIFM2, AKT1, AKT3, ANAPC1, ANAPC10, ANAPC16, ANAPC2, ANAPC4, ANAPC5, ANGPT1, ANGPT2, ANGPT4, APAF1, APC, APC2, APCDD1L, AREG, ARHGAP29, ARRB1, ATF2, ATF6B, ATM, ATP12A, ATP5F1B, ATP5F1C, ATP6V0A1, ATP6V0A4, ATP6V0D2, ATP6V0E1, ATP6V1A, ATP6V1B1, ATP6V1C1, ATP6V1C2, ATP6V1E1, ATP6V1F, ATP6V1H, ATR, AXIN1, AXIN2, BAD, BAIAP2, BCL2, BCL2L1, BCL2L11, BDNF, BID, BMP4, BMP6, BMP7, BMP8A, BMP8B, BMPR1A, BMPR1B, BMPR2, BRAF, BTRC, BUB1B, C8orf44-SGK3, CACNA1A, CACNA1B, CACNA1C, CACNA1D, CACNA1E, CACNA1G, CACNA1H, CACNA1I, CACNA1S, CACNA2D1, CACNA2D2, CACNA2D3, CACNA2D4, CACNB1, CACNB2, CACNB4, CACNG1, CACNG2, CACNG3, CACNG4, CACNG5, CACNG6, CACNG7, CACYBP, CAMK2A, CAMK2B, CAMK2D, CAMK2G, CASP8, CCDC88C, CCN4, CCNA1, CCNA2, CCNB1, CCNB2, CCND1, CCND3, CD19, CDC14A, CDC23, CDC25B, CDH1, CDH17, CDH5, CDK6, CDK7, CDKN1A, CDKN2A, CDKN2C, CHD8, CHEK1, CHEK2, CHRM2, CHUK, COL1A1, COL1A2, COL4A3, COL4A4, COL6A2, COL6A5, COL6A6, COL9A1, COL9A3, COP1, COX10, COX15, COX4I1, COX5A, COX6A1, COX6C, COX7B2, COXFA4, COXFA4L2, CREB1, CREB3L2, CREB5, CREBBP, CRK, CRKL, CSF1R, CSH1, CSNK1A1, CSNK1A1L, CSNK1E, CSNK2A1, CTBP2, CTNNA1, CTNNA2, CTNNA3, CTNNB1, CTNNBIP1, CTNND1, CTNND2, CUL1, CXCL1, DAAM1, DAAM2, DBF4B, DCN, DDB2, DDX11, DKK2, DUSP10, DUSP16, DUSP2, DUSP6, E2F2, E2F3, EFNA2, EFNA5, EGF, EGFR, EIF4EBP1, EP300, EPHA2, ERBB3, ERBB4, EREG, ESCO1, ESPL1, FAS, FBN1, FBXW11, FER, FGF1, FGF10, FGF18, FGF19, FGF22, FGF23, FGF8, FGF9, FGFR2, FGFR3, FGFR4, FLT1, FLT3, FMOD, FOSL1, FOXO3, FST, FYN, FZD10, FZD3, FZD4, FZD6, GAB1, GC, GDF5, GHR, GNA12, GNB1, GNB2, GNB4, GNB5, GNG10, GNG12, GNG2, GNG4, GNG7, GNG8, GNGT1, GRB2, GREM2, GSK3B, GYS2, HDAC2, HFE, HRAS, HSP90AA1, IFNA8, IFNAR1, IFNAR2, IFNG, IGF1, IGF1R, IGF2, IGSF5, IKBKB, IL1B, IL1R1, IL1RAP, IL2RA, IL4R, IL6R, INHBC, INHBE, INSR, INVS, IRS1, ITGA1, ITGA11, ITGA2, ITGA4, ITGA6, ITGA7, ITGA8, ITGA9, ITGB1, ITGB3, ITGB4, ITGB5, ITGB6, ITGB8, JAK1, JAM3, JUP, KDR, KITLG, KNL1, KRAS, KRIT1, LAMA1, LAMA2, LAMA3, LAMA4, LAMA5, LAMB1, LAMB3, LAMB4, LAMC1, LAMC2, LAMC3, LEF1, LEFTY1, LGR4, LGR5, LGR6, LHPP, LMO7, LPAR1, LPAR6, LRP5, LRP6, LRRC32, LTBP1, LYN, MAD1L1, MAD2L1, MAGI1, MAGI2, MAP2K1, MAP2K4, MAP2K6, MAP3K1, MAP3K11, MAP3K13, MAP3K14, MAP3K20, MAP3K21, MAP3K3, MAP3K4, MAP3K5, MAP3K7, MAP4K1, MAP4K2, MAP4K3, MAPK1, MAPK10, MAPK8, MAPK8IP3, MAPK9, MAPKAPK2, MAPKAPK3, MAPKAPK5, MAPT, MAX, MCC, MCM3, MCM4, MCM5, MDM4, MECOM, MEF2C, MET, MICOS10-NBL1, MKNK1, MLH1, MRAS, MSH2, MTOR, MUC2, MYL10, MYL12A, MYL12B, MYL7, NBN, NCOR1, NDUFA12, NDUFA13, NDUFA5, NDUFB4, NDUFB6, NDUFB8, NDUFC2-KCTD14, NDUFS3, NDUFS4, NECTIN1, NECTIN3, NEO1, NF1, NFATC1, NFATC2, NGF, NGFR, NIPBL, NKD1, NKD2, NOS3, NR4A1, NRROS, NRTN, NTF3, NTRK1, NTRK2, ORC4, ORC5, ORC6, OSMR, PAK2, PARD3, PDGFA, PDGFB, PDGFD, PDGFRA, PDS5A, PDS5B, PGF, PHLPP1, PHLPP2, PIK3AP1, PIK3CA, PIK3CB, PIK3CD, PIK3CG, PIK3R3, PITX2, PKN1, PKN3, PLA2G4A, PLA2G4B, PLA2G4D, PLA2G4E, PLA2G4F, PLCB1, PLCB3, PLCB4, PLCG2, PLK1, PMS2, POLK, PPA1, PPARD, PPM1B, PPM1D, PPP2CB, PPP2R2A, PPP2R2B, PPP2R2C, PPP2R2D, PPP2R3A, PPP2R5C, PPP2R5E, PPP3CA, PPP3CB, PPP3CC, PPP3R1, PPP5C, PRICKLE1, PRICKLE2, PRKAA2, PRKACA, PRKCA, PRKCB, PRKDC, PRLR, PSEN1, PTEN, PTK2, PTPN11, PTPN5, PTPN6, PTPN7, PTPRB, PTPRF, PTPRJ, PTPRM, PTPRR, PTPRZ1, RAC1, RAD21, RAD51C, RADIL, RAP1A, RAP1B, RAPGEF2, RARB, RASA2, RASGRF1, RASGRF2, RASGRP2, RASGRP3, RASIP1, RB1, RBL2, RELN, RET, RHEB, RNF43, ROR1, ROR2, RPRM, RPS6, RPS6KA1, RPS6KA2, RPS6KA4, RPS6KA5, RPTOR, RRAS, RRM2, RRM2B, RSPO1, RSPO2, RSPO3, RSPO4, RXRA, RXRG, SDHB, SDHC, SENP2, SESN1, SFRP1, SFRP2, SGK1, SHC2, SHC4, SHH, SIVA1, SKI, SKIL, SKP2, SMAD2, SMAD3, SMAD4, SMAD5, SMAD6, SMAD7, SMAD9, SMC1B, SMURF1, SMURF2, SORBS1, SOS1, SOS2, SP1, SPP1, SRC, STAG1, STEAP3, STK3, STK4, STMN1, SYK, TAOK1, TAOK3, TBL1XR1, TCF7, TCF7L1, TCF7L2, TCL1B, TEK, TF, TFDP2, TFR2, TGFA, TGFB1, TGFB2, TGFBR2, TGIF1, THBS2, THEM4, THSD4, TJP1, TLE2, TLE3, TLE4, TLE6, TLR2, TNC, TNFRSF10B, TNFRSF1A, TNR, TNXB, TP53, TP73, TRAF2, TRAF6, TSC1, TTK, UQCRC2, UQCRFS1, VANGL1, VANGL2, VCL, VEGFA, VEGFC, VTN, VWF, WAPL, WASF3, WASL, WIF1, WNT2, WNT5B, WNT7A, WNT9B, YES1, YWHAE, YWHAG, YWHAQ, ZFYVE9, ZMAT3, ZNRF3
Column: mmc3.xlsx-Sheet1-Unnamed_2

Genes (10): ANAPC16, CACNA2D3, CSNK1A1L, FGF18, IFNAR2, MCC, PRKCA, RPS6KA4, RPTOR, TRAF2
Column: mmc4.pdf-2-Unnamed_5

Paper: PMC13673542
